Paper: PMC7686785
Source: Rummagene, which extracts columns of genes from supplementary tables. Genes are given as human symbols even where the study used another organism, and not in the table's order.

Column: Table_4.xlsx-Sheet1-Supplementary_table_4_Correlation_between_hub_genes
Caption: The correlation between 29 pairs of hub genes was considered significant (Figure 5B and **Supplementary Table 4**)  Correlations between hub genes  Click here for additional data file
Genes (15): MMP1 LOXL1 LCP2 CD37 CCR2 CORO1A FAP THY1 S100A9 CD79A CD53 PLEK COL5A2 LCP1 ITGB2

Column: Table_4.xlsx-Sheet1-Unnamed_1
Caption: The correlation between 29 pairs of hub genes was considered significant (Figure 5B and **Supplementary Table 4**)  Correlations between hub genes  Click here for additional data file
Genes (14): MMP3 CD86 COL1A1 ITGB2 CSF2RB CORO1A HLA-DMB CD79A COL5A2 CD53 LCP2 FCGR3B LOXL1 ARHGDIB
